Paper: PMC6282723
Source: Rummagene, which extracts columns of genes from supplementary tables. Genes are given as human symbols even where the study used another organism, and not in the table's order.

Column: PATH-246-427-s002.docx-0-Subject
Caption: Table S1. Information of the subjects and the obtained tissue  Click here for additional data file
Genes (11): SUPT20H C7 PLAC8 C12orf57 C3 C6 C9 C5 C2 C4A SLC10A4
